Paper: PMC3082610
Source: Rummagene, which extracts columns of genes from supplementary tables. Genes are given as human symbols even where the study used another organism, and not in the table's order.

Column: v1.xml-Table_1-Unnamed_0
Genes (7): CPD, ERCC2, ERCC3, ERCC4, ERCC5, XPA, XPC
